Gene lists read by software from the paper's tables and supplementary files (Rummagene). Names were converted to human gene symbols, whatever the organism studied; row order is not kept.

Genes (6): HNRNPA2B1, HNRNPH1, IGF1R, IGF2, INSR, SRSF1
Column: main.nxml--Gene_name
Caption: [10.4-fold], mesenchymal [11.3-fold], and IGF2 (proneural [59-fold], mesenchymal [60-fold]) when compared with normal astrocytes (**Table 1**)  Insulin/IGF growth factor system genes and INSR mRNA splicing factor genes are induced in glioblastomasINSRIGF1RIGF2(CUCGBP1) CELF1HNRNPH1HNRNPA2B1SFRS1

Paper: PMC9213826
